Paper: PMC6131140
Gene lists read by software from the paper's tables and supplementary files (Rummagene). Names were converted to human gene symbols, whatever the organism studied; row order is not kept.

Column: 41598_2018_31659_MOESM2_ESM.xlsx-Methylation-Rack_Tube_Position
Caption: C2 (P < 0.0001; hazard ratio 17.0, 95% CI 5.2–56.0) (Fig. 2g; Supplementary Table **S8**)  Supplementary Dataset 1
Genes (13): NDUFA2 C12orf57 C6 RLN2 ATP5PF DIO3 ARHGEF15 C9 MAB21L3 MSH5 C7 UBA7 SEMA4D

Column: 41598_2018_31659_MOESM2_ESM.xlsx-Supp_tab_S5-Supplementary_Table_S5_Fusions_from_RNA_sequencing_data
Caption: C2 (P < 0.0001; hazard ratio 17.0, 95% CI 5.2–56.0) (Fig. 2g; Supplementary Table **S8**)  Supplementary Dataset 1
Genes (66): SNRK CNPY2 MTA3 TPCN2 KIAA0586 LYRM4 SMCHD1 PDZRN3 WDR4 PEPD COL14A1 CEP89 OSBP INTS14 TGFBR3 TERT PCNX3 NUB1 GXYLT1 NSRP1 CDCA5 BTRC PRMT3 ITSN1 NBN ADAMTS20 MORC4 ARID1A ZFHX3 OTUB1 C19orf53 CDC42BPA CDC42EP5 GOLT1B PAPPA POFUT2 IMMP1L ZNF599 EFCAB5 CHID1 VPS53 LPCAT1 MTHFR FBXO32 PPFIA1 LARS2 NLRP9 CCSER2 TCN2 DOT1L ZNF610 MVB12A NGRN DPY19L3 IGSF3 RNF44 FBN3 CLN8 AP4E1 NUP133 SLF1 FBXL7 GPR176 SOX5 ZNF292 GAS6

Column: 41598_2018_31659_MOESM2_ESM.xlsx-Supp_tab_S5-Unnamed_1
Caption: C2 (P < 0.0001; hazard ratio 17.0, 95% CI 5.2–56.0) (Fig. 2g; Supplementary Table **S8**)  Supplementary Dataset 1
Genes (57): CHID1 ABHD14A MYOM2 ZNF583 FBN3 PTPN22 ASTN2 CDHR2 CBX8 NELL1 KIR2DL1 CEP89 ACY1 OR9Q1 MRI1 TLK2 ZNF511 NDC80 TGFBR3 SOX5 LPCAT1 ABHD14A-ACY1 GOLT1B ZNF468 MCTP1 NGRN FAM120B ZNF710 FBXL7 ABHD14B INTS14 PPFIA1 RBMS2 ARHGEF11 ZNF610 TMEM181 CALB1 GPR176 TM4SF5 TMEM117 WDR4 EFCAB5 MRPL49 RUBCN STXBP4 TAF5L TMEM266 OR4F17 TRAPPC9 AATF PC COL14A1 PRDX5 ZSWIM4 TPCN2 HNRNPUL2 CLTCL1

Column: 41598_2018_31659_MOESM2_ESM.xlsx-Supp_tab_S5-Unnamed_4
Caption: C2 (P < 0.0001; hazard ratio 17.0, 95% CI 5.2–56.0) (Fig. 2g; Supplementary Table **S8**)  Supplementary Dataset 1
Genes (5): CEP89 ARID1A TERT CLTCL1 NBN

Column: 41598_2018_31659_MOESM2_ESM.xlsx-Supp_tab_S5-Unnamed_9
Caption: C2 (P < 0.0001; hazard ratio 17.0, 95% CI 5.2–56.0) (Fig. 2g; Supplementary Table **S8**)  Supplementary Dataset 1
Genes (67): INTS14 MVB12A NLRP9 TERT CCSER2 NSRP1 ITSN1 NUP133 OTUB1 SOX5 FBXL7 NBN CDCA5 SARS1 LYRM4 GAS6 WDR4 PCNX3 FBN3 SMCHD1 COL14A1 AP4E1 POFUT2 SLF1 MTHFR PRMT3 OSBP TGFBR3 PEPD CHID1 FBXO32 ZNF599 CLN8 TPCN2 MTA3 GPR176 CDC42EP5 MORC4 VPS53 CDC42BPA BTRC C19orf53 PDZRN3 ADAMTS20 GOLT1B ARID1A KIAA0586 CEP89 SNRK GXYLT1 ZNF610 ZNF292 RNF44 LARS2 EFCAB5 IMMP1L PPFIA1 NGRN DOT1L PAPPA LPCAT1 DPY19L3 CNPY2 TCN2 ZFHX3 IGSF3 NUB1

Column: 41598_2018_31659_MOESM2_ESM.xlsx-Supp_tab_S5-Unnamed_13
Caption: C2 (P < 0.0001; hazard ratio 17.0, 95% CI 5.2–56.0) (Fig. 2g; Supplementary Table **S8**)  Supplementary Dataset 1
Genes (59): NGRN ARHGEF11 PTPN22 ABHD14A-ACY1 GOLT1B MCTP1 TAF5L FAM120B KCNA2 STXBP4 ZNF583 CHID1 COL14A1 ZNF610 ASTN2 MORC4 RUBCN CDHR2 ZNF511 CBX8 TRAPPC9 WDR4 LPCAT1 FBN3 OR9Q1 NELL1 SOX5 ZNF710 NDC80 TMEM181 TMEM266 PLXNA4 PRDX5 ABHD14B INTS14 MYOM2 PPFIA1 TM4SF5 ZNF468 RBMS2 KIR2DL1 ACY1 PC TLK2 EFCAB5 ZSWIM4 CLTCL1 FBXL7 GPR176 MRPL49 MRI1 TMEM117 OR4F17 TGFBR3 ABHD14A CEP89 TPCN2 CALB1 HNRNPUL2

Column: 41598_2018_31659_MOESM2_ESM.xlsx-Supp_tab_S7-Unnamed_3
Caption: C2 (P < 0.0001; hazard ratio 17.0, 95% CI 5.2–56.0) (Fig. 2g; Supplementary Table **S8**)  Supplementary Dataset 1
Genes (22): ATM ZNF292 RB1 PTPRB BLM SETD2 SMO CDKN2A CUX1 CREBBP TP53 MSH6 ARID1A FBXW7 ERBB4 PIK3CA PTEN FANCA NF2 SUFU HDAC2 SMARCB1

Column: 41598_2018_31659_MOESM2_ESM.xlsx-Supp_tab_S14-Unnamed_3
Caption: C2 (P < 0.0001; hazard ratio 17.0, 95% CI 5.2–56.0) (Fig. 2g; Supplementary Table **S8**)  Supplementary Dataset 1
Genes (90): SCTR KCNQ1 RASGRP1 FARP1 PAQR9 CDH22 LRRFIP1 SIX3 HOXC11 BNC1 SLC16A13 EBF2 KIF1A TCEA2 TMEM52 SYCN SRRT MEST SOX1 TNFRSF10A PRUNE2 LRRC10B MTSS1 DNAH11 TOX2 ROR2 CKB DOC2B HOXA9 LHX1 PTPRN PRPH TMPRSS2 SNRPF CXCL12 HAPSTR1 HMGA1 BCL2L10 ARSG KIF19 KRABD3 ADCY5 DES HOXB4 TRIM36 NEBL HOXD8 HORMAD2 APCDD1L LMX1A NCCRP1 DMRTA1 CRACDL PON3 TWIST2 FOXN4 PROM1 WNK2 SPEG SLC6A3 GPR25 ASCL5 FKBP4 TLX3 TMEM229A ENOSF1 MFSD6 MBP PATZ1 TMEM176B BMP8A GIPC2 CTPS1 CLSTN1 RAB11FIP1 AJAP1 THRB CCK CNTNAP5 FIGLA DMRTA2 KCND3 CLSTN2 L3MBTL1 NKX2-5 FAM110C TERT CELF6 ONECUT1 KLF14

Column: 41598_2018_31659_MOESM2_ESM.xlsx-Supp_tab_S20-Supplementary_Table_S20_Targeted_gene_panel_-_all_coding_exons_of_366_cancer_genes
Caption: C2 (P < 0.0001; hazard ratio 17.0, 95% CI 5.2–56.0) (Fig. 2g; Supplementary Table **S8**)  Supplementary Dataset 1
Genes (61): BCL2 ARID1B EMSY ARAF CDH1 BCL2L2 AKT3 B2M AURKB APC BCL2A1 CBL CCND2 AR BCL2L1 CBFB AKT2 CCNE1 ACVR2A BMPR2 ARID2 CALR ABL2 AMER1 CASP8 AKAP9 AKT1 BIRC7 ARID1A BLM ARFRP1 BAG4 CCND1 BCL6 BRAF CCND3 AURKA BUB1B BIRC2 BCL11A AXL CDC6 ASXL1 BRIP1 ARHGAP35 AXIN2 ADAM29 ATR BRCA2 CARD11 ABL1 AXIN1 ATRX BCOR ATM BAP1 ALK BPTF BRCA1 CDC73 ARID5B

Column: 41598_2018_31659_MOESM2_ESM.xlsx-Supp_tab_S20-Unnamed_1
Caption: C2 (P < 0.0001; hazard ratio 17.0, 95% CI 5.2–56.0) (Fig. 2g; Supplementary Table **S8**)  Supplementary Dataset 1
Genes (61): FANCA CTCF COL2A1 CDK4 CEBPA CDKN2C ERBB4 CTNNB1 FGFR2 CUX1 FGFR3 FAS CDKN2A CHUK DDX11 DDR2 DNMT3A FANCF FANCC CDK6 CKS1B E2F3 FGFR1 EP400 EEF1A2 CHEK1 ERBB2 FANCD2 CREBBP DDX5 DAXX FANCE EPHB1 CHD1 FANCG CHD8 EZH2 ETV1 CDK8 CDK12 EIF5A2 CHEK2 CTNND1 CIC EPHA3 CRKL CTNNA1 FBXO11 EP300 FADD DICER1 DDX3X FBXW7 CDKN1B CDKN1A EGFR CDKN2B ELK3 ERBB3 ESR1 DCUN1D1

Column: 41598_2018_31659_MOESM2_ESM.xlsx-Supp_tab_S20-Unnamed_2
Caption: C2 (P < 0.0001; hazard ratio 17.0, 95% CI 5.2–56.0) (Fig. 2g; Supplementary Table **S8**)  Supplementary Dataset 1
Genes (61): GRIN2A FLT4 FLT1 GAB2 IRS2 H3-3A GATA3 KLF6 FOXL2 IDH1 GATA1 IGF1R IDH2 MAFA JAK2 FOXA2 GATA2 FH GNAS INHBA FLT3 ID1 KIT GRB7 JUN IL7R IKBKE HRAS KDM6A HMGA2 JAK1 MAP2K4 KDR KDM5C MAP2K2 MAP2K1 HNF1A KEAP1 GNA11 IGF2R JAK3 MAP3K1 HLA-A MAP2K6 KRAS FOXO1 GPC5 MAP2K5 FGFR4 GATA6 FOXA1 MAP3K11 MAP2K7 KDM5A H3-3B H3C2 GNAQ FOXP1 GRB2 HLA-B HSPA8

Column: 41598_2018_31659_MOESM2_ESM.xlsx-Supp_tab_S20-Unnamed_3
Caption: C2 (P < 0.0001; hazard ratio 17.0, 95% CI 5.2–56.0) (Fig. 2g; Supplementary Table **S8**)  Supplementary Dataset 1
Genes (59): MAP3K9 MYB MDM4 MRE11 NKX2-1 MSN KMT2C MYC MAP4K4 MTOR MED12 MAPK9 MPL MAPK8 NCOA2 NFE2L2 MAPK1 MRAS MAP3K8 MYCN NCOR2 MGA MLLT3 NCOR1 NGFR NF1 MLH1 MAP3K2 NOTCH1 MUTYH MAP3K13 MAP3K3 MTDH MDM2 MAP4K3 MET MAPK7 MAP3K7 MYCL MYOC MED29 MAP3K6 MAP3K4 NBPF10 MSH6 MAPK10 MYD88 MAP3K12 MAP3K5 MITF NBN KMT2A MCL1 MSH2 NCOA3 MAP3K14 NF2 MEN1 NOTCH2

Column: 41598_2018_31659_MOESM2_ESM.xlsx-Supp_tab_S20-Unnamed_4
Caption: C2 (P < 0.0001; hazard ratio 17.0, 95% CI 5.2–56.0) (Fig. 2g; Supplementary Table **S8**)  Supplementary Dataset 1
Genes (60): PIK3R2 NTRK1 NOTCH4 PBRM1 PAK1 PIK3C2A PPM1D PIK3CA RASA1 REG4 PAX5 RNF213 PIK3CB PTP4A1 RAB25 PALB2 PRKAR1A PTPRB RNF43 NPM1 NTRK2 RHOA RAD21 PREX2 PIK3C3 PTEN PIK3CG ROBO1 PIK3R1 RAB23 RET PLCG1 PIK3C2B ROBO2 NRAS PIM1 PTK6 PTPN11 PRDM1 ROS1 NTRK3 PDGFRA PTCH1 PAX9 RPS6KB1 RAD50 PPP2R1A PAK3 RHEB NOTCH3 RARA POU1F1 RAF1 PHGDH RICTOR PIK3C2G RB1 RAC1 PDGFRB RAD51

Column: 41598_2018_31659_MOESM2_ESM.xlsx-Supp_tab_S20-Unnamed_5
Caption: C2 (P < 0.0001; hazard ratio 17.0, 95% CI 5.2–56.0) (Fig. 2g; Supplementary Table **S8**)  Supplementary Dataset 1
Genes (61): TBX22 TSC1 SOX10 SMAD4 ZNF217 SMURF1 SRC SMC1A XPA VHL SMO STAT3 SMARCA4 SKP2 RUNX1 SMAD3 TGFBR2 SF3B1 SMARCB1 YAP1 SOCS1 NSD2 ZBTB10 ZRSR2 SMC3 RPTOR TET2 SRSF2 NSD3 SETD2 WT1 SLIT2 TNFAIP3 USP9X WSB1 TSHR TOP1 U2AF1 TSC2 SOX2 RSPO2 TCF7L2 TBX3 TERT TP53 SUFU RSPO3 ZNF639 STAT4 ZFHX3 STK11 SOX9 VEGFA SPOP SMAD2 STAG2 TRAF2 XPC XPO1 SHC1 RRM2B

Column: 41598_2018_31659_MOESM2_ESM.xlsx-Supp_tab_S22-Supplementary_Table_S22_Reference_list_of_variants_used_to_assign_driver_status_to_observed_variants
Caption: C2 (P < 0.0001; hazard ratio 17.0, 95% CI 5.2–56.0) (Fig. 2g; Supplementary Table **S8**)  Supplementary Dataset 1
Genes (350): LRRC71 GNA11 SLC27A5 LCE1F ARID1A PALB2 ERBB2 XPO1 POLE HGF CEP63 XBP1 TUBGCP4 CRNKL1 PANK3 U2AF1 LENG8 EP300 BRCA1 ATR CDH1 SIN3A PMS2 SETBP1 TMEM131 GATA3 TACC3 ABCC10 PTPN11 EVPL MYO18A PUM3 ACP6 ALK FBXW7 AHI1 MYO9A NAV3 BCOR ADGRL4 ARID2 FOXA1 MYO18B CIZ1 RPL22 SMC3 ANKZF1 ARAF AFDN H3C3 EHMT1 ARID3A B2M RUNX1 CYP2C8 NCOR1 MARCHF10 NUP93 NFIC GNAQ CIC OXA1L PRSS27 FRMD6 ZFP36L1 EPPK1 TARBP2 AXIN2 LIFR KCNH5 RIMS1 C3orf70 ARHGAP33 MTOR H3-5 ESR1 ACVR1B ATM EBF2 SWI5 CTNNB1 CHST12 TSHZ2 MAP3K13 POM121 MAPK8IP1 TMEM200C TP53 PIK3CA GNAS CSPG5 FRMD4B SMC1A CCND1 PIK3CG INTS12 TBX2 KCNJ8 PTN B4GALT3 NPAS1 RARA CNOT3 PDGFRA TOP2B SMARCD1 TRUB1 ARID1B NPM1 PLCG1 FGFR3 EZH2 XPO6 BUB1B SLC4A11 MYD88 MAPK1 FANK1 SLC16A13 AKT2 HEXD EGFR BRCA2 INPPL1 ACVR2A H3-3A SF3B1 PSG4 HOOK2 SPEN LCE1A CDK4 SEMA4B CASP8 PROCR DNMT3A AMPD1 VHL ASXL1 TPTE2 TBL1XR1 KRAS MAGEC1 ZHX3 ING1 RHEB HSD11B1 MYT1L BAP1 MSH2 PIK3R1 RBM39 PDHA1 CUX1 ZNF623 THBD ATRX PREX2 ASF1B PACS2 PCED1B RPL10L FOXP1 LAMC1 SUFU RINT1 PTEN FGFR1 ZNF649 CFAP20 S100A3 PRDM1 ZBTB7A IL7R MAP2K4 DCAF13 CR1 MUTYH LTN1 MAPK7 FZD10 PIK3CB OBP2B PHF6 CBLB ARHGAP35 KEAP1 CNOT9 TCF20 ERCC4 UCHL1 RSBN1L KDM6A KCNQ5 S100A8 H3C2 MYC MAP2K1 C6 CTCF TAF1 SSBP3 NF1 TGFBRAP1 ERCC2 NF2 MED28 KIT TUBGCP6 MAP2K2 MED23 CELSR1 PCSK5 PCMTD1 STAT3 ARL16 PPP2R1A UBXN11 ABTB3 MICA KAT8 CBFB CCT8 ERBB3 LSM14A TGFBR2 VPS37B MEF2A RRAS2 ACSBG2 MECOM ZNF516 SMAD4 CFAP44 IDH1 TET2 ERBB4 NOTCH1 RHOA PODXL NFE2L2 PRX USP9X FGFR2 POLQ PTCH1 ARID5B NCR1 RIMS2 FLT3 SPOP PASD1 ARHGAP28 SMAD2 TBX3 STK11 PCBP1 TMEM147 IDH2 SOX17 PPP6C DDX28 INMT HRAS MXRA5 PARP1 BRD7 CDKN1B SMARCA4 ATP6V1B2 LRRK2 COBL ACVR1 DNAH9 DICER1 AKT1 RXRA PNLIPRP3 KIF26B CDKN2A MYCN WDR73 BRAF THRA SOS1 PCDHA10 SNRPD3 CFAP90 PLCB3 RAF1 PTPRT CHD3 HOXB2 ECT2L RELCH RAD21 NOL4 MEN1 CREBBP ELF3 CYP4A11 WHR1 TENT5D TLR4 SPTA1 TSC22D2 DTD2 LRP5 BCL2L12 MED12 ACADS RB1 PTPRB MAGOH DUSP16 METTL14 KMT2C UBE2D3 NT5C3A H3-3B MAX TRIM65 CRB1 NOTCH2 APC KNSTRN NFE2L3 SYT13 KDM5C GPRIN2 EPHA3 SETD2 KLF5 NRAS PBRM1 BNC2 STAG2 OVGP1 TPSD1 ARIH1 RPL5 CHIT1 MAP3K1 AXIN1 DNAJB1 TROAP RAC1 TSHZ3 LRP1 CANT1
